Source: Rummagene, which extracts columns of genes from supplementary tables. Genes are given as human symbols even where the study used another organism, and not in the table's order.

Genes (5): ATP5MK, EXOC7, PDHX, RBM23, UPF3A
Column: elife-79488-supp4.xlsx-mRNA-sQTL_Colocalizations-gene_mQTL; elife-79488-supp4.xlsx-mRNA-sQTL_Colocalizations-ensemblID_mQTL
Caption: et al., 2019. We found 17 and 12 colocalizations with eQTL and sQTLs, respectively (**Supplementary file 4**)  Colocalizations.Sheet1: miRNA-eQTL/mRNA-eQTL colocalizations. Columns with.mirQTL suffix refer to the miRNA-eQTL analysis while.mQTL refer to the mRNA-eQTL analysis (Aygün et al., 2021; Walker et al., 2019). eQTL.mirQTL: unique miRNA-eQTL identifier, combination of emiR and eSNP. emiR.mirQTL: same as UNIQUE_NAME in Supplementary file 1. eSNP.mirQTL: unique variant identifier, combination of chromosome, base-pair position, and variants. BETA.mirQTL: eQTL association effect size after fitting to the linear mixed model using EMMAX. P.mirQTL: nominal p-value on linear mixed model fitting using EMMAX. DEGREE.mirQTL: degree to which the eQTL is conditionally-independent.SNP.CHR.mirQTL: variant chromosome. SNP.BP.hg38.mirQTL: variant base-pair position using hg38. EFFECT.ALLELE.mirQTL: effect allele used in the linear mixed model association by EMMAX. REF.mirQTL: reference allele using hg38. ALT.mirQTL: alternate allele using hg38. SIGNIFICANCE.mirQTL: label for significance threshold used to define significant eQTLs, eigenMT_fdr5percent is the stringent threshold and fdr5percent is the relaxed threshold, see Methods. SNP.mQTL: variant identifier. ENSG.mQTL: Ensembl gene ID. BETA.mQTL: mRNA-eQTL beta value. P.mQTL: mRNA-eQTL p-value. CHR.mQTL: variant chromosome. BP.mQTL: variant base-pair position on hg38. RANK.mQTL: conditional analysis rank. BETA.CONDITIONAL.mQTL: beta after conditioning. P.CONDITIONAL.mQTL: p-value after conditioning. ALLELE_MINOR.mQTL: minor allele in the mRNA-eQTL dataset. ALLELE_MAJOR_EFFECT.mQTL: effect allele. Major allele in the mRNA-eQTL dataset. eQTL.mQTL: unique mRNA-eQTL identifier, combination of SNP.mQTL and ENSG.mQTL. Sheet2: miRNA-eQTL/mRNA-sQTL colocalizations. Columns with.mirQTL suffix refer to the miRNA-eQTL analysis while.mQTL refer to the mRNA-sQTL analysis (Aygün et al., 2021; Walker et al., 2019). eQTL.mirQTL: see Sheet 1. emiR.mirQTL: see Sheet 1. eSNP.mirQTL: see Sheet 1. BETA.mirQTL: see Sheet 1. P.mirQTL: see Sheet 1. DEGREE.mirQTL: see Sheet 1. SNP.CHR.mirQTL: see Sheet 1. SNP.BP.hg38.mirQTL: see Sheet 1. EFFECT.ALLELE.mirQTL: see Sheet 1. REF.mirQTL: see Sheet 1. ALT.mirQTL: see Sheet 1. SIGNIFICANCE.mirQTL: see Sheet 1. snp.mQTL: unique variant identifier, combination of chromosome, base-pair position, and variants. intron.mQTL: unique intron identifier, combination of chromosome, base-pair start and end positions, and cluster identifier. beta.mQTL: mRNA-sQTL beta value. pvalue.mQTL: mRNA-sQTL p-value. chr.mQTL: sQTL chromosome. rank.mQTL: degree to which the sQTL is conditionally independent. cond.beta.mQTL: mRNA-sQTL beta value at conditional rank. cond.pval.mQTL: mRNA-sQTL p-value at conditional rank. clusterID.mQTL: unique cluster identifier. gene.mQTL: gene symbol. ensemblID.mQTL: Ensembl gene ID. transcripts.mQTL: Ensembl transcript ID. BP.mQTL: sQTL base-pair. rsid.mQTL: rsid of sQTL. She [...]

Genes (7): ACTB, CCND1, DCX, EIF4A2, HAUS4, PAX6, SOX2
Column: elife-79488-supp5.xlsx-Sheet1-GENE
Caption: reaction diluted 1:5 with water and 500 nM of each forward and reverse primer (**Supplementary file 5**)  qPCR primers.GENE: gene name. NCBI_GENE_ID: NCBI gene ID. PRIMER_BANK_ID: primer bank ID. AMPLICON_SIZE: distance between forward and reverse primer on gene transcript. FORWARD_PRIMER: forward primer. REVERSE_PRIMER: reverse primer

Paper: PMC9859047
